Paper: PMC13713459
Gene lists read by software from the paper's tables and supplementary files (Rummagene). Names were converted to human gene symbols, whatever the organism studied; row order is not kept.

Column: v1.xml-TABLE_3-Protein
Genes (6): CD44, FGF2, KDR, LGALS3, TLR2, TLR4
